Paper: PMC12287501
Gene lists read by software from the paper's tables and supplementary files (Rummagene). Names were converted to human gene symbols, whatever the organism studied; row order is not kept.

Column: 12672_2025_Article_3178.nxml-Table_3-Top_10_in_network_PPI_ranked_by_Betweenness_Centrality
Genes (10): AKT1, CTNNB1, EGFR, ESR1, HSP90AA1, PIK3CA, PIK3R1, PTPN11, SRC, STAT3

Column: 12672_2025_Article_3178.nxml-Table_3-Unnamed_4
Genes (10): ABL1, AKT1, CCND1, CTNNB1, ESR1, HSP90AA1, PIK3R1, PRKACA, SRC, STAT3

Column: 12672_2025_Article_3178.nxml-Table_3-Unnamed_7
Genes (10): AKT1, CTNNB1, EGFR, EP300, ERBB2, ESR1, HSP90AA1, HSP90AB1, SRC, STAT3
